Source: Rummagene, which extracts columns of genes from supplementary tables. Genes are given as human symbols even where the study used another organism, and not in the table's order.

Genes (6): ATP5PF, F2, F3, F5, F7, F8
Column: v1.xml-2-formulation

Paper: PMC13563625
